Paper: PMC11536836
Source: Rummagene, which extracts columns of genes from supplementary tables. Genes are given as human symbols even where the study used another organism, and not in the table's order.

Column: 12967_2024_5736_MOESM1_ESM.xlsx-Table_S2-Unnamed_1
Genes (925): CREG2 PRKAG3 PCDH10 TCIRG1 COL26A1 FGFBP3 CCDC60 LIF TMC8 ARHGAP33 TMEM215 MROH6 CENATAC JAG2 NDNF STYXL2 PEG10 ETV7 KCNH5 STIMATE PRKCB WDR74 LRRC7 CLEC12A OLFML2B AHNAK2 KCNG2 LGI4 MAB21L3 SLC17A3 PFN2 HSD17B2 ATG16L2 CD37 LRP8 ACSM5 UCP3 FAM180B SPC25 OR6A2 ENPP3 ADAMTS13 SLC16A3 TGM1 BCL6 IL4R FAM90A12 CCL19 MYBPC3 AGBL1 C11orf96 DLEU7 LILRB1 MUC6 SLC5A11 ARHGAP28 WNT10B TMEM150B UTS2R SEZ6 LRRC75B IZUMO1R SPNS2 FFAR4 LDAF1 THBS4 COL2A1 NOXA1 TMPRSS2 PSG11 SCNN1B HSPA1A IGF1 ZNF804A CYP24A1 C10orf53 SPATA31C2 CCDC190 PAPLN ARHGEF16 SIGLEC6 OR2AG2 KIFC2 ITGA10 MYOC KCND1 IL1RAP SLC35F4 TUBB3 NFATC4 NPAS1 SLC25A45 ACE LENG8 CCNJL RNF39 ASB2 MACROD1 RGS1 GPRC5A PSG7 PDIA2 MEX3A BCL2L12 CORO6 SCTR FRMD8 SOHLH2 BEST4 TBX6 HCRTR2 GLB1L3 KCNU1 DMP1 ACAN SERPINA3 TREM1 SPHK1 HTR4 CSF3R NEIL1 ATP2A3 SLC2A9 SPI1 IGSF9B ZBTB7C BAIAP2L2 KRTAP5-9 TMEM37 PIK3CD MSH5 IHO1 ACOT7 PTPMT1 AWAT1 LRTM3 TNFRSF21 NETO1 LAT ST8SIA5 RHPN1 OR1D2 DCAF12L1 SCYL1 RAB3C DNAH10 ZNF716 HARBI1 HEPHL1 PRRT2 PRKCD TTC12 USP43 NECAB2 TSPAN32 ALDH1L1 FBXW12 ADAM8 OR56B2 TIGD3 PTGIR SLC22A7 H3C10 TDRD12 PGGHG TNFRSF13C LASP1NB GPR20 CYB5R2 KNG1 AKNA OR10A2 CYP2E1 COL20A1 OPLAH ADAMTS19 OTOF SLC26A8 RHOBTB3 ESRRA PPEF1 LY9 MNMIP1 SCNN1G PRSS27 SYNGR3 MELTF BLCAP ZNF648 NXPE4 C10orf90 SP6 CYSLTR1 SYPL2 MICALL2 GABRA3 CHEK1 DLX5 EML3 ACAD8 FGG TLE3 CCDC61 CEP164 ANKRD24 HRAS TPCN2 HOOK2 NEUROG2 SLC6A12 TRIM3 LSP1 ANPEP MAP3K8 FBXO6 METRN DLGAP1 PLA2G7 PLB1 TRPM4 ABCA7 SEL1L3 RGMA CAT HMCN1 PMEL CDKN1A GPR26 FGF9 TREH SELE SART1 PRR33 ITPRID1 C10orf143 CSMD3 SSH3 SIM2 DCDC2C RBM47 SORCS1 C5AR2 BFSP1 GNLY CDH17 TEX13C CMTM5 MYOCD ZGPAT RAD9A IL24 SNED1 ARHGEF1 FOLH1 IDO1 GLT8D2 BATF3 ZC3H12D NCKAP5 MISFA CNGB1 AVPR1A ADRB1 TCP11 IGF2BP2 IL11RA C2CD4C PLEKHG7 BRSK2 CFAP300 TONSL MMP2 C1orf94 FRK EOMES ANKRD55 PIWIL4 CACNA1A IDUA POU2F3 MINAR1 PNPLA1 MRPL23 TNK1 IRF7 TSPOAP1 KCNT1 TESPA1 HDAC9 MYH3 SLC17A7 SHOX2 FCN1 TBATA RNF207 SYNPO2L RAB6D PDE1B CABP4 LRRC14B SYT9 RASGRP2 SEMA4A OR8B8 JAK3 CARNS1 ADGRL3 CES4A RBM4 COL7A1 SLC2A6 GPR132 ABHD2 FLT3 ABCC8 IL12RB2 CLEC20A PSG8 MYH4 AGBL2 TMEM80 RTP4 CHTF18 C12orf56 ACCS ABHD1 MGAM CATSPER2 TRIM61 KCNN1 CA10 DCLK1 SMOC2 ARHGAP8 POLD4 PIDD1 MAEL LMO3 CEACAM20 PSG9 MYO15B FBXO43 FCMR GRHL3 PIK3C2G PROM1 CRH LHX9 SLC6A3 MISP POU2F2 CPA3 KEL SIX3 NCAPD3 SLC6A11 IBSP DGKZ PATE2 GAB2 MROH2A TRPM8 FRMPD3 NPEPL1 CDH4 NMRK2 PARVG CNTN6 ACKR5 ARMC12 HNF1B TPTE2 SPINK2 A4GNT MUS81 SEPTIN14 KCNJ15 FMO5 PCSK9 SNX32 P2RX3 BEST1 ABCC11 IL1R2 PRTG EDN3 TM7SF2 ACSL1 ZMYND15 MBD6 GRIN3A CCL24 FEV SCARB1 TVP23A FIBCD1 CHRNA9 GCM2 MYBPHL KRTCAP3 SH3TC1 CRACR2B GRAP2 MDK KCNN4 CARD9 TMEM156 NAA11 TMPRSS9 SDK1 TAGLN GOLGA8B NANOS3 CTSV LTBP3 RFLNA NIPAL4 CHRM4 COL19A1 STARD9 GRIK1 TAC1 RCN3 CHI3L1 NHERF4 CLEC18B FLG2 MYH13 OR2AG1 BPIFB4 UBASH3A CACNA1F SH3BP4 COL17A1 CCDC180 OR8A1 PIWIL2 ASGR1 TM6SF2 B4GALT1 PPARG RASSF7 DNAH1 LKAAEAR1 WAS CEACAM1 LLGL2 SOX1 CSF2RB OR7D2 CTSZ CABP7 STYK1 DRD4 CXCL17 HPX CPT1B BLM EXD3 L3MBTL4 ITGB7 ZNF804B CACNA1I DPF3 SYCE1 CDC45 RNF214 SYNDIG1 DHRS9 CBR1 C1QTNF4 KLK10 GOLGA6L4 IL18 AIRE POTEF SLC14A2 SCN10A MAJIN MEOX2 TMEM59L PLXNB1 AAMDC KCTD19 IGLON5 ZNF74 RHCG KCNS3 NPIPA8 ERFL PHLDB1 PTPN5 CCDC85A PGAP2 MYLK2 TFR2 HINFP C4B ST3GAL1 PLCG2 SSMEM1 KLB ANOS1 PLAUR IL17RE SAA2 OR8G5 CCDC81 PEDS1 TRIP10 NR1H3 BICC1 C9orf50 RELB AARSD1 FER1L5 HRH2 DENND1C ADRA2A SELENOH OPRM1 CD6 DOC2B NPIPA1 CD8A RASAL3 ITGA2B CYTIP MLLT6 ZCCHC24 SPAG4 MEFV XIRP2 ITGAD SLC25A41 EBI3 SLC15A1 ZNF185 TTLL3 PABPC1L LGR5 HHIPL1 CSRP3 PLET1 HGFAC FAM9B PAX5 SNX15 ABCG4 MAPK8IP1 NPHS2 RPS6KB2 ADGRE1 NLRP5 TRIM66 RRAS2 SECTM1 LRFN2 FAM131B PLPPR3 EYS PLEKHG3 WEE2 GCNT3 CTAGE8 CEND1 SHOX PDYN CAPN12 OR8D1 ZFP36 CLDN14 DMRTA2 B4GALNT4 CLRN1 OR4A47 PROSER2 IL31RA CAPN11 JUP HAPLN3 ZNF114 GAD1 ZBTB18 VWA5B2 LMOD1 ABCB4 TRPM6 C11orf65 SLC22A16 PPP1R1C RNF17 WDR64 AFP ADAMTS8 CARS1 ROM1 STEAP1B MAP7 ATF3 CEACAM8 TRPM2 RASD2 HLF SCNN1D LINGO1 GMFG LTBP1 POU4F2 ONECUT1 C1QL2 TPM1 G6PC2 FGF18 MCF2 TMEM278 CSAG1 HSPA1B FGF17 ZNF683 RILP KLHL17 DTX1 SH2D7 ANAPC15 PITPNM1 KLHDC8A NUDT22 FOXF1 AQP7 HTR7 GABRE GLI1 P2RY4 OVCH2 FAM153A OSBPL7 PSG6 MADCAM1 GGACT PACSIN1 ILDR2 CIMAP1B ST6GALNAC3 PIK3R6 TPSB2 STX3 MOV10L1 PIK3R5 MAP4K2 DGKA BICDL2 CD33 TTC29 NFILZ GALNT7 CYP2W1 PNPLA3 CDH24 TGIF2LX OR52N5 OR1L6 PBXIP1 VSTM5 SLC4A1 CDH20 DCHS1 ARHGAP9 ASB18 CRIP3 LRRN4CL FERMT3 ARR3 COL28A1 MUC5B BTLA SLC35F2 MYBPC2 C8orf58 ADGRF1 SEC31B PCNX3 SMTNL1 ADAMTS7 TSKS STC1 MEDAG ENAM CAPN8 LAG3 EN2 SLC6A9 MDGA1 EGFLAM NXPH4 JAM3 KCNH6 GRM8 KCNAB3 MAPK12 CFTR AHRR STARD10 REN NLRX1 GADL1 SLC4A9 TEX14 GCKR NRBP2 GABBR2 DRD1 MROH9 ZNF662 ABCA4 PGPEP1L RHOH EMX1 LRRC74A TAFAZZIN TRIM72 SLC7A10 MAPK11 BEAN1 EFS NPAS4 EHBP1L1 CCL28 RBM14-RBM4 HMX3 DNAH17 KIRREL3 PRMT8 IL33R CALML6 AK5 VWCE DGAT2L6 CFAP144 SIDT2 PINLYP GAP43 ALPK2 KCNV1 MYRF STARD8 PRKCZ ASMT RP1 WDR90 SASH3 DRGX C11orf16 SCART1 CDCP1 IL18BP RNF135 GABRP CAMK4 TPSAB1 ODAD3 P2RX1 SULT2B1 CD247 EMILIN2 ANKRD65 IGSF22 SPATA46 WDFY4 MUC3A EFCAB8 TMEFF2 CYP26C1 BBS1 BCAS1 MYOCOS DSCAML1 CDK1 F2RL2 NRXN2 CCDC154 IRF8 GRM7 CIMAP1A DNAI3 CD300LG LAMC2 TDRD5 TUNAR PCBP4 PTCHD4 CD101 ADGRG5 MMP11 GRIN2C SIGLEC10 LRP1B SLA2 CD5 TNFRSF11A BSND CTTN FADS3 PCDH7 TJP2 LRRC38 ADAMTS4 SGIP1 SPNS1 ZNF385D GRK5 WDR97 PIF1 XKRX AKR1E2 P2RY6 TSPAN4 SLC16A8 KIAA0319 PSG1 ADCK5 CACNA2D4 P4HA3 GLYAT FUT1 CHML IGHMBP2 SGK2 APLN HCN3 SH2D5 TPRG1 SEMA4G NCF4 UAP1L1 C1QTNF2 C11orf87 ZNF560 SPTBN2 TBX5 APBB1IP PPL CD82 ERICH5 PTDSS2 EOGT ARAP1 ABCA12 DDX43 KRT7 FOXRED1 MFAP3L DHH ADRA1A S100A6 ITGAL IQANK1 SOX3 DOCK10 ARMH1 CRACR2A RPGRIP1 DOK6 TYRO3 TNFSF14 SKOR2 HPD OR2A12 RUSC1 MYO1H SPPL2B SLC37A4 FCGRT PSRC1 LBHD1 CLMP ATP10B PTPN14 NTNG2 TSPAN8 SAPCD2 RHBDL1 CARD14 DEPP1 TDRD6 DDI1 CDHR5 ARL14EPL PCSK7 CARD11 TRIM46 TAS2R43 OVCH1 ACRV1 RTEL1 PALD1 CYP2D6 KANK4 MEIS3 SLITRK4 TMEM134 P4HA2 PIGZ GDNF ASPHD2 MS4A2 IL19 OSMR SLC26A1 PLEKHD1 LY96 GLP1R GRAMD2A SHROOM3 GRIN2B KRT23 PEX16 NEDD9 LRG1 NRGN MFAP5 GLYATL2 CCS SLC24A2 CDHR4

Column: 12967_2024_5736_MOESM1_ESM.xlsx-Table_S4-Unnamed_1
Genes (2048): ZNF229 PLCG2 SALL1 DHH DMRT2 TYRP1 DGKH PCDHA2 CRYBG1 AMOTL2 TYROBP FCGR3A FYB1 SPATS1 SLC2A12 HBA2 EPHA5 RILP PPP1R14A ZNF883 NPR3 SLC17A9 LETM2 RAB6D DDR2 ST6GALNAC1 BARD1 EPHA2 CLDN15 RGS3 HTRA3 SH3GL3 QKI SH3BP1 DAPP1 PCDHA5 FCHSD1 PCDH10 NRG3 ATF5 SHISA9 CNN2 CASQ2 GRIN3A CYB5R2 RGMA IL32 OLFML1 ILDR1 NEU4 PCDHGA11 CTSV ZFHX4 ADGRG2 IHO1 TMEM45B CDH13 ADGRD1 CDH11 DDAH1 LIN28A HMGB4 COMP GRB7 LIG1 KCNG2 MATN1 SEMA3G GRAMD2B ADH1A OSBPL1A ADAMTS3 RGS4 RBM11 SCN1B ITGAX RASGRF2 KLHL14 EGFLAM PCDH17 ARHGEF10L C16orf54 TIE1 RAB26 SHISAL1 MCAM CRACD AVPR2 CCDC190 ST3GAL1 TRIL DTHD1 PDE4C PHGDH ASPM CXCL13 IQCM TAL1 SUCNR1 PPBP CHRNA5 L3MBTL4 FLNC RFLNB TMEM38B ZIC3 LIPJ GPR65 KCNE3 OTOF MXRA5 ASB5 PRR15 SLC6A15 C1orf54 PCDHGB3 CR1 RGS6 FOXG1 CORO2B RGS7BP ALOX5AP RASD2 F11R NCAPG TMEM71 DNAH11 TNFRSF14 FGR SLC24A2 HAS2 LPP KIF14 PRDM8 PXDN BBOX1 AVPR1A NR5A1 NPTX2 WIPF3 FRMD5 CLCNKA PCOLCE2 UHRF1 PLXNB1 OR2H2 RIMBP3 MTTP ALDH4A1 PHOSPHO1 LRTM2 BCL6 PPFIA4 ST6GAL1 PTGDR RNASEH2C TAGLN3 SLC18A1 NETO1 CYP26B1 GNMT VAV1 RORB CHRM3 ITGA4 CRYBB1 SOX7 CXCL2 CABP7 SPTB PTPRU CTXN1 GFRA3 BNC1 FAM124B SLC26A4 ATP10B TIPE1 PTX3 RIMS3 GSTT2B FOLR2 HUNK PALMD TAC4 HFE STARD6 PLEK PREX1 JAKMIP1 AKR1E2 KSR2 CERKL EDN3 CD28 TSPAN1 ITGA10 PCDHGB7 MNDA IFI44L LRRTM4 TTLL6 TTC22 ATOH8 SALL3 TMC3 XG ARSK SH3BP2 GALNT6 CLU RXFP1 C16orf96 MAP3K8 UPK1B ACTN1 EPOR TMEM132E CDC45 SKIL NMUR2 UGT8 SIRPB1 ALOX15B MFNG MKX CNTNAP5 TCF24 TMEM278 MYBPHL KIRREL1 ZAP70 TYSND1 APOE SPOCK3 RASSF3 SLC18A3 LBR SEMA3A CLEC2D FRMPD3 CD8A CD36 SIGLEC8 FGD2 FBLN7 BCL2 OLR1 SULF1 GNA15 GNAL IPCEF1 FFAR4 PDE4B C1QTNF1 NTNG2 SLC38A8 CYP2A7 PLVAP CARD6 SAPCD2 P3H2 TMEM171 PROS1 MEGF11 ERAP2 AIF1 GAP43 PDPN PRRG2 FBXO16 LRRN4CL CBFA2T3 GIMAP2 ENAM IGSF10 LST1 TMEM150B VSTM2L FOXQ1 H1-5 CLEC1A THBS2 CSRP2 SOCS1 CPO CAPS OR8G5 GNPTAB HLA-F PRKN ITPKB S1PR1 CD3G GNLY AFAP1L1 SLC6A16 MYBPC3 SEMA3E BAIAP2L1 TMEM72 F2R CASKIN1 FGF18 PLAC8 IL17RB MAPK12 RASIP1 CDHR1 KLF5 STK39 PCDHGA10 S100A4 GNGT2 KDF1 MASP1 TFEC COL19A1 IMPA2 RAB11FIP1 RNF17 STEAP1B A2ML1 FOSL2 ABRACL CNN1 ESPNL SH2D1B GALNT15 SELENOP PLS1 F13A1 B3GLCT STK17A SFTPB HLA-B GIPR SEMA5B MARCHF11 IGFBP4 NRIP1 APOBEC3C KCNE4 FLT4 ADAMTS8 RHOU GRM7 RAMP2 PDZD2 SLC25A53 LIPG KIAA1549L TTC39B TMT1A CYP4A22 COL9A3 TAS2R10 BOC FAM110D TAT PIK3R5 GJB7 PLEKHS1 SERPINA1 TMEM125 SLC29A2 AP5B1 CDH7 NEURL1 WASF3 C5AR2 PWWP3B SH2D6 CD163L1 IL6ST ABCC8 ARK2C PTH1R WNK3 KCNA1 HCFC1R1 SLC45A3 PIRT IL1B RAB19 FXYD6 PCDH9 VWA5B2 FZD2 PCDHA8 ADAD2 ADGRL4 RHOJ SCUBE1 MKI67 ARHGAP9 MYOCOS NKX2-2 CHRNB4 CCDC69 MOXD1 IFITM2 TSPAN18 SLC26A8 SYT6 LMO4 BMP2 KCNA4 DTL GPR150 SLC8A1 LAMB1 UST BMX FBLIM1 PRR11 CBLN1 EXTL1 ABCC6 SERINC2 ASIC2 BIRC5 PTPN6 ZNF239 PCDHGB4 PLIN1 GCOM1 SLC12A4 LYZ FCGR2A SPATA18 PRTG CLMB DMP1 SELENOM PTGS1 PAG1 TMEM26 CCR7 TMEM200C PRLHR TEAD3 MOB3B CHRM4 PRR36 C4orf50 ADAMTS5 CDC50B NRXN2 TEKT5 NKAIN2 BCAN OPN4 KCNMA1 ABCA4 CPZ EBF1 B3GALT1 PALS2 H4C8 CACNA2D1 FAIM2 ACOT12 STAR WFDC1 SELP SCN4B DOK1 CCN1 LMOD1 MID1IP1 EPHA8 ONECUT2 PDLIM3 SLC38A4 RELL1 CYP3A4 ADH1C MEDAG SHROOM2 GRIP2 SHROOM3 IQGAP3 SGSM1 CDA DRD2 TEDC2 DAB2 TMEM273 PLD4 HMCN2 MCOLN3 IER5L SERPING1 SCGB2A1 JUP ADIPOR2 RAC2 PCDHB5 CD1C ETS2 MEFV CPNE9 VOPP1 CYSLTR1 LDB2 SLC6A1 H2AC21 INSYN2B CIB2 CCDC80 RDH13 BCL6B PDE1C APOC1 DENND1C TRIM47 NPFFR1 SPON2 MAP7D3 PPP2R2C DCC ST3GAL6 CHDH SRL CADM3 ZNF66 MC1R CDH12 PMP22 ADAMTS7 SERTAD2 KTI12 SP6 EPGN MYH6 SPX FGD3 LRAT PTPN7 HGF PLAU HSPA12B GABRE CELSR1 ALOX5 EPB41L4B HPGDS MAP3K19 ESAM OR2C1 TGFBR3 ZNF608 NHLH1 GPR78 TRPM3 GCGR NGB MFAP4 GJC1 GATD3 MAP7 CRB3 PAX5 NOXA1 VXN TMEM114 TMPRSS6 TBR1 GLDN PRRX1 IGDCC4 CLDN3 NUDT11 SLC39A8 TBX1 ZNF169 CASS4 GADD45A SNAP47 PLP1 CD84 CDCA7 CCR1 CNGB1 TCF7L2 TIPE3 ADAMTS19 GABRB2 EMILIN2 IL15RA CDC42BPG B3GALT2 VWCE VWA7 TCIRG1 SOSTDC1 UTS2R CD53 KYNU DIPK2B CDKN2B NPHS1 NCKAP1L MYOCD ST14 KCNK5 PRC1 CHRD OR7A5 IL6R TIAM1 NKAIN3 ITK PRSS27 SECTM1 TNFSF8 ECE1 SLC15A3 MACROH2A1 NDST3 SEMA3C IL21R QDPR PDCD1 GPR34 APOL4 SLC2A2 GREM2 NCKAP5 KCNIP3 ECEL1 PWWP3A GJA5 EFS ALPK2 SPMIP5 SEPTIN3 MTMR11 TPBG RHOH P2RX5 DZIP1L SYNGR4 ZC3H12D GPR4 CDCA2 CTSZ CALCRL SAA2 C2CD4C SLC29A4 NMUR1 VEPH1 ALPK1 ADCY4 AKAIN1 PANX3 TUBB2B GBP1 EMILIN1 RBP7 SIAH3 RAD21L1 F2RL1 SLC2A5 LY9 NHLH2 THEMIS SEZ6L LCTL FANCE ERRFI1 CHRNA4 IL2RG MYBPC2 MRPS25 TRPM2 RP1 OAS1 BEST3 A4GALT ECHDC3 BMP5 ORAI3 C1QL1 KLHL41 CSDC2 SLC6A11 ARMH1 RMI2 ELF4 CCDC141 GRM4 BATF3 LRRC75A SELE PIF1 MID1 SASH1 STRA6 PREX2 PARVG CTSS RCSD1 TENT5C TRPC5 NCAPG2 CDH5 KLB ZGLP1 DRC11 LGI2 PLSCR4 ADRA2B CSF1 P2RY6 TJP2 SLC1A7 CCN3 CPD TGFB2 CIMIP5 MSR1 MACIR RLN2 SLC9A5 PTGFR SV2B GPR132 PLXND1 CHST1 MPZL3 ZNF559-ZNF177 NCF4 L1CAM NDC80 TNK1 TLE4 BHLHE41 PCDHB1 SHROOM4 PBK STS GHRHR MET GLIPR2 CDKL5 GRAP2 CRB1 MPIG6B PAPPA PRR15L ITPRIPL1 ZNF117 TMBIM1 DOK6 TLL1 SLC5A11 CHMP4C CD7 DCLK3 COL16A1 COL8A2 NPFF BICDL1 PLEKHO2 KIF26A MALL SRPX2 SCUBE2 NDST4 SLC40A1 IKZF1 SNAI2 MLPH PTGER1 CES4A PROKR2 FNDC9 C1QTNF6 CLVS1 PCDHGA3 WNT7B RFX1 CPNE5 IDO1 FZD7 PRIMA1 GPSM3 ITGA8 NMB CASZ1 DUSP10 SPOCK1 TCAF2 ADISSP CD1D SLC4A1 CSMD1 LMO3 PCDHGA1 NPPA RUSC1 MAB21L3 PACSIN1 PRND TPRG1 RIIAD1 FOXP2 CYP4Z1 BIN1 NOD2 ATP1B1 GASK1B PKDCC PNPLA3 SMIM22 PCDHA9 SOX4 RAPGEFL1 NR1D1 TP53I11 HIP1R TBXA2R OR8G1 TESPA1 DACT3 BRS3 TRMT9B BCHE ZFP92 GRIK1 BLM HTR1B LIN28B DEPDC1 CCDC85A AMH PKIB IQUB SMOC2 ADGRE1 CECR2 ASB15 HS3ST1 PCDHGB6 CPA4 GALNT3 TRPM4 ADCY8 CLEC9A TBC1D4 GRHL3 STING1 AXL NACC2 LHFPL2 CSPG4 ERICH2 IL20RB ANOS1 SRGN BTBD16 KCNK9 GSN CCL22 TGFBR2 LEF1 H4C5 FLI1 MGAT5B EOMES EBI3 NEFH SASH3 CCRL2 RRAS CACNG8 DLGAP1 KCNQ4 ATP6V1G2 HOPX C2orf15 TSPAN14 EMP3 DPP4 PLPP3 VSIG4 KCTD12 KCNQ5 GSDMD KIF18B GPM6A EVC AJUBA PCDH7 C12orf75 BNIP5 TAMALIN TMPO LUZP2 CYTH4 NEDD9 LRFN5 TMEM158 HLX CPNE2 POSTN NKG7 NDRG4 ZP1 GLT8D2 HHATL SH2D7 HORMAD1 SOCS3 DCDC2 FAM78B CASP10 PCDHGA7 MPP4 TAFA2 FGF14 PACSIN3 ZEB1 PHYHIP ITGB2 INSM1 CYP2J2 ZNF366 OSMR ABHD15 SLC30A10 CRTAC1 KCNA3 CD3E IL4R TRPC5OS SSTR2 NCOA3 ASTN2 CLRN1 CDKN2A ADH6 CYBA C9orf50 SLFN12L CHRNA6 CLEC19A FSTL4 CMKLR1 CLEC12A PROZ SLC22A3 PROM1 LKAAEAR1 LSR PCDHGA9 ADGRB1 PSTPIP1 CD33 CPNE6 TLR8 FNBP1 RRAD RDH5 SMOX GNAZ GPR83 SOX3 PDE7B SATB1 GFRA2 ADAM33 LMX1A BMP4 CDKN1B MPPED2 RRM2 MYRIP KCNJ12 ODC1 ADRA1B ABCA8 APOL6 ANKRD55 LRRC31 DOCK1 SIGLEC10 MTAP IL1RAP SSC5D EBF2 RARRES2 ATP6V1C2 C19orf38 PXDC1 GALNT14 CIROP TNFRSF11A GPR12 PTER PCSK2 RCN2 ZNF354C PTPRH PLXNB3 SPACA1 AQP1 ITPR3 ADGRL2 OLFML2B MAP2K6 PYHIN1 CDCA7L NR5A2 SPC25 HAVCR2 NRROS KIRREL3 PIEZO1 IFTAP SYDE1 SIGLEC9 COL6A3 SLITRK5 ATF7IP DPEP2 CEL CPM AHR NPY5R CIMAP1C FGD5 CDH6 NOS3 BPIFC CKB ANKRD24 HABP2 SPN ZNF704 LPIN3 ACAN ESM1 RFTN1 BDKRB2 ADAMTS1 VAV3 EGFR C1QA ECM1 IGFBP2 GRIK3 LRRC8C UTS2B XCR1 IRX3 S100A6 ADSS1 FGFR1 DDX43 KIF23 CYYR1 LRRC75B EXOC3L2 RAMP3 CYBRD1 TMEM51 KRTAP12-1 IL2RB FBP1 TMEM74 NUAK1 CAPSL DNASE2B NR6A1 PTGER3 PLA1A IL10RA VCAM1 SLC44A4 ARHGAP36 TES DAGLA SLCO5A1 OXGR1 PAPSS2 TMPRSS3 THSD7B EZR EYA2 ASGR1 PCSK9 TNR IL22RA1 GTSE1 TSPAN32 MGST1 RAB37 FAM24B SYT10 CSMD2 RYR1 PLEKHG4B PCDHGA5 TTC29 SOWAHA DRP2 NPBWR2 LPAR2 KCNB1 PDE1B H2AC8 SERPINE2 FAM110C DPEP1 HS3ST2 CNGB3 SHH CASTOR1 KCNMB2 TRHR PRF1 SPRY2 P2RY11 CAMK4 MEOX2 TEX35 MBP PSTPIP2 RASGRF1 PRL HCK C3AR1 DKK1 PLEKHB2 SYDE2 SERTM2 NOX1 KIAA1755 TTLL9 PYGM ATP2C2 WSCD2 SCN1A SV2C ICAM1 ZCCHC18 TMEM176B SETBP1 DOCK10 EBF3 SH2D5 CASP1 CD247 GJD3 NLRC5 CSF3R LRRK1 FNDC10 DMGDH EDNRA ZC3H8 CDH4 ADAM23 HLA-G DSG2 TRIM36 PTAFR MARCKS JPH4 ITIH5 SOX18 TSPAN6 DLL4 SLC52A1 EFCC1 VANGL1 RND1 CALHM5 ZNF676 WDR83 RASGRP2 CD180 PLA2G12A MAFB MAP3K21 EDN1 LRRC38 CDH20 SLC16A12 SOX17 BCO1 TMEFF2 LPAR5 TPSG1 RASGEF1A GAD1 MAPK11 GPSM1 PPP1R17 PABPN1L SLC38A3 OAS2 SLAMF7 TEX15 CSMD3 SOD3 MMP25 IGF1 BIN2 HSD17B2 TYRO3 PCDHA3 TRIM72 NFIL3 TRHDE ADGRL3 RGL3 GPR160 ZIM2 GABRQ CCL4 CMTM2 SKAP2 KCNH7 VASH2 LANCL3 TCN2 GRM1 PCK1 PTPRT ALDH8A1 STK32A JHY DLX5 LRRC74A TMSB15B NUDT7 SIGLEC1 PARVB SPP1 FST KCNH6 WNT9A C14orf180 ADH4 CKAP2L ISLR2 WNT3 TMCC3 C1QL3 PPM1J H2AC25 SSTR1 LILRB1 CNKSR3 CLDN4 ACVR1C CD6 KCNH5 RASL11A ICOS THY1 ADAMTS14 EYS TNFRSF25 CD300LG KIAA1549 NOL3 BUB1 CDH10 ALAS2 MYO1D TMEM108 BCO2 FOXE1 GBP5 VIT H3C2 RP1L1 AJM1 APOL2 SPECC1 C1orf115 YPEL1 C2 LEPR KCNK15 CD244 ACSM4 ITGA6 SCARF1 GAS2L3 TSKU GIPC2 DRAXIN H4C4 CERS6 SYK BTK CHIT1 SPINK5 ANGPT4 SYNE4 ARHGDIG CEBPB COL4A2 FOXF1 KCTD4 STXBP2 HMCN1 DAAM2 NR2E3 AGT SLC10A4 GCH1 EFNA3 AK5 PON3 SPATA13 PABPC4L TEAD2 OCLN NLRP3 FCGR3B INF2 LAYN PLCH2 SNX20 GAB3 PTPRZ1 LAMA2 KCNJ8 FMO5 RBM47 P2RY10 ARHGAP15 WDFY4 ANKRD33B NRP1 ASB2 HEG1 ZNF578 SLC24A4 SULT4A1 CAMSAP3 PODN KIAA1210 CCDC3 SLC47A1 SCARF2 RFX8 DRC7 AADACL2 PRDM7 LINGO1 SLC10A6 ARAP3 RBP4 CLEC3B IGSF11 PDE6A BMF PKMYT1 UNC13C ADGRB2 FCMR FNBP1L ZBTB18 SYNE3 CD300A CDK8 MARVELD2 REP15 UBASH3A RNF182 FBLN2 GCNT4 WEE1 APOL1 SRM GM2A RUNX3 C4BPA FRZB PAH ITGAM ZNF888 FZD3 GTF2IRD1 LCP1 NFKBIA PLA2G1B TOP2A KMO DOK7 TP63 CD163 DYSF PI15 FAM78A CAGE1 ADAMTS4 LDB3 CDK1 TMEM102 NFE2 CD82 LIF PKP2 PLEKHA4 MYOM1 RHOB UNC5A HSPG2 FLT1 B3GNT7 IRAG1 RHCG ESYT3 MYCL PPL DEPP1 GBP4 HSF4 S100A16 GPR139 TSPAN8 OPN3 PRSS16 CSF2RB PIEZO2 C16orf82 MYBL2 METTL27 ABTB3 TBX2 SCN11A SGPP1 ALDH7A1 SYT9 APBB1IP CLEC14A LPIN1 GLP1R PLEKHH2 MICAL2 ZYG11A NTN3 SCN4A ARAP2 TMC8 JAG2 ADAM19 LILRA2 HK2 SLC45A2 FAM81B FOXL2 SYT15B NOSTRIN C1orf87 RTN4R LYPD5 SELPLG PSRC1 LY86 NPY1R GABRR1 RUBCNL IQCN PALD1 ELAVL4 SMO GPR20 LDHD CMTM7 MCF2 RNF125 AEBP1 MYO3B ITGAL ADAMTSL1 HOOK2 KCNN2 SPIC DNAJC5B PDXP LARGE2 H3C1 GFOD1 BATF2 PLEKHB1 OR8D1 PRKX TNFRSF1B CADPS ABO MYZAP NMU TPO KCNMB1 PAQR9 ASAP3 ZNF804A SLAMF6 HK3 KLHDC8A MYCN CXCR3 PTGIR GNG11 B4GALNT3 CCK PABPC1L2A TGFBI TFAP2A ETS1 RHOD ARC SYTL4 ONECUT1 VAT1L INKA1 ENOX1 KIRREL2 ULK4 LBH MMP16 LRRC55 MEI1 CRAT CLDN23 LAPTM5 TMEM65 CDC20 ADAM11 GCNT3 CNTN5 CRYBG3 TREM1 CD80 CDK3 PLIN4 TCP11 CDS1 AP1G2 NABP1 PLB1 GREP1 PCDHGA2 CDH3 CLDN5 RPP25 NES GPR143 UBASH3B ZNF275 PHLDA2 RTP4 CCL24 SLC52A3 IGF2BP2 CPNE8 CA2 PDGFRB WWC3 AMPH AKR1B10 PPP1R16B PLK2 PIK3R6 CA10 DOK5 CYP3A5 ZNF677 SEPTIN14 SEPTIN6 LNX1 TAC1 GBGT1 ALS2CL KLHL30 FNDC1 IRF4 FAM237B SHCBP1 STIMATE-MUSTN1 TRPM8 ABI3BP CRACDL MYL11 VWA1 ZNF804B A1CF MGAM2 PAQR4 SNED1 GOLT1A MT1F RSPO3 CAV2 LRATD1 TSPAN9 SARDH MAGI3 FZD5 PCP4L1 ACKR3 DMRTC1B IRF8 OLFML2A C12orf42 RPS6KA1 HEMGN PTPN14 CD55 ARHGAP26 HLA-C DPYSL5 TREML1 ACTN2 UCP1 TLCD5 TTK TNFSF10 TMEM176A C1QTNF2 FAM163A ZNF300 GBP2 IFNK PPP1R18 PAMR1 LCT SIPA1L2 EXD1 EGR3 SCARB1 SIRPA SIRPB2 IGFBPL1 GLUL SLC25A1 TLR4 CD37 RND3 CYP2C9 SCARA5 KDR LCK ZFPM1 RAB27B CXCL12 RIPK4 MOV10L1 NTRK1 PSAT1 ECSCR GMFG MLKL HPCA KLHDC8B DIAPH2 LPL H4C3 COL14A1 MMP11 RET RERG GPR88 DMD EGLN3 SULT1B1 AP1M2 ADA2 PPFIBP1 PPARG MEX3B FAM162B IFI27 SPINT1 SNCG CHADL TMPRSS11F MLIP ELN CD86 ZNF782 CCNO MRAP2 CAMK1G HTR7 DYNLT5 TMEM31 NLGN1 HMX1 MMD2 ARHGAP4 TMEM35A MAJIN ABCC3 TAFA5 FAP OR7C1 GADL1 COL5A1 APOBEC3G FOLH1 FZD1 HRH1 SH3TC1 GUCY2F EMCN KLRD1 ARHGAP22 TMEM255B MAEL HHIPL1 TFAP2B KLHL6 CHEK2 FLT3 ADGRF3 SPATA31H1 PABPC1L2B PEX1 CFC1 GPR3 FLRT1 APOL3 MYO3A ATP2B3 LRP1B NEUROD1 OSBPL5 CNTNAP3 ARHGAP28 VSTM2A TLE3 SLC16A13 RTN4RL2 LYPD3 SEMA3F LRRC25 GNG8 HOMER1 STK32B TNFAIP8 MPND GJA1 GPR17 BCAM SMAD6 ALDH3A1 PRICKLE1 CFC1B SLC18A2 CD48 KCNJ4 PPP4R4 KRT80 WNT4 APOBR CHRNA2 TM4SF18 NIPAL4 SEL1L2 FGFR3 ABCB1 CEMIP2 SMIM17 ITGB7 HES1 SERPINA10 IGSF21 GABBR2 TPH2 ANTXR2 EMX2 MYO5C JCAD SLC43A3 ANO2 CEACAM8 CYTIP GPR26 ANLN GPR37L1 HS3ST5 ALPL RTKN2 PODXL ADGRV1 KCNS1 ASF1B CSF2RA CARMIL2 HSH2D RHBDF2 ETNK2 CA12 MDFIC FAAH2 YES1 LIMS2 CABYR TENM1 SDK2 ITGA5 MAPK13 LILRA1 RGS19 ADH1B CHST3 PLP2 CREB3L1 ELFN2 LY75 LILRB4 SLC38A5 NIPAL1 FBXL7 GAREM1 CHML H1-0 ATP2A3 TTPA CDIP1 ZNF285 SCNN1A REEP6 CHRNA3 GPR63 PRXL2A ACSM5 CYP2W1 DDX53 P2RY1 VSNL1 CHODL RHBDL3 ABCC9 SPNS2 GP6 FOXL2NB HAL AVIL ADAMTS15 MPPED1 IRF6 PTPRO SAXO1 ARHGEF38 KLHL4 JAML CCDC102B FCN3 GRAMD1C ARHGEF15 ESRP1 TINAGL1 STK26 STAC2 UNC5C STXBP6 C10orf71 FER1L5 CARD16 INSYN2A PSD2 ZBTB42 RHOBTB3 TMEM132B TLR10 PAQR5 MVP ODAD3 TNFRSF4 ZNF385D PRKCZ SLCO2A1 FAM124A FCRL6 BLNK PDE4A SMIM10 MCTP1 LYL1 VIL1 COL4A1 LDAF1 MGAM CDK15 SIGLEC14 PTGER2 NIN CYP24A1 IL2RA LAX1 IGF1R NEGR1 SOX8 GPR141 MMP17 OAF SLC7A10 MAP3K6 LAMA4 PHF24 RNASE1 NCF1 TAS1R1 WAS GPR156 LHX6 DGKI IL33R PTPRR C21orf58 FREM1 MMP2 SRPX CIMAP1B KCNQ1 H4C15 TBATA LAIR1 C2CD2 APOBEC3B ABCC11 ADAMTS2 CIT ZNF114 AGFG2 PCDHGA8 BCL7A CROCC2 MMRN2 PRODH DCAF12L1 BCL2L15 FCGR2B CDKN1C PCDHA4 GABRR2 CD93 BTLA PGF NHSL3 GABRA3 FBXO2 NPHS2 PAPLN COLEC12 MAML3 NUP210L SEMA3D DLL1 SPSB1 ABCA1 SAMSN1 RHBDF1 ANKRD65 GABBR1 ITGA2B GAPT IL1R1 RGL1 VMAC CCND2 RNF39 CCNJL PLXDC2 AOC3 CFAP90 TSPAN33 RPGRIP1 LZTS1 C11orf96 ANGPT1 NAA11 GFI1 KIF17 TDRD10 BHMT2 VEGFC ARID5A PROX1 TMTC2 ANXA10 RLN1 MEP1B GPR174 OGN SH3RF3 RASL12 SLC30A2 TMPRSS7 PCDH18 DUSP6 EOGT ABI3 PERP SEC23A MPEG1 ZHX3 CACNA1I BMP1 ERG TST GIPC3 TLR7 PDIA2 CAPG CDK6 ARRB1 WNT11 SOX11 ADARB2 VWA3A BCL11A NXPH3 DTX1 SYT1 PDC RPH3A AGTR1 LAG3 TGFB1I1 PPFIBP2 GXYLT2 PRR18 COX4I2 HMOX1 PLCXD2 PRRT2 ERBIN SGIP1 LRP8 OSBP2 TCIM HJURP TNNC1 COL15A1
